Paper: PMC13783079
Source: Rummagene, which extracts columns of genes from supplementary tables. Genes are given as human symbols even where the study used another organism, and not in the table's order.

Column: v1.xml-Table_1-Gene
Genes (9): MSH2, MLH3, PMS1, ATXN2, MSH3, FAN1, MLH1, MSH6, PMS2
